Gene lists read by software from the paper's tables and supplementary files (Rummagene). Names were converted to human gene symbols, whatever the organism studied; row order is not kept.

Genes (10): APAF1 CASR CDK6 FOSL2 LAMC2 NAV3 PDHA1 PTEN SOX3 SOX9
Column: fbioe-10-876151.nxml--Targets
Caption: that sEVs-derived miRNAs can regulate oxaliplatin-induced peripheral neuropathy and chemotherapy efficacy in OC treatment. **Table 2**  Summary of sEVs-ncRNAs involved in OC chemoresistanceAPAF1Caveolin-1CDK6NAV3FOSL2SOX3CASRPDHA1MYC, CNBPPTENBimSOX9LAMC2

Paper: PMC9161355
